Paper: PMC3960493
Source: Rummagene, which extracts columns of genes from supplementary tables. Genes are given as human symbols even where the study used another organism, and not in the table's order.

Column: DataSheet9.XLS-DETECTED_IN_CSF-Amygdaloid_protein-encoding_genes_detected_in_CSF
Caption: few neurological diseases such as amyotrophic lateral sclerosis, Parkinson's and Alzheimer's diseases (Supplementary Table **9**)  Click here for additional data file
Genes (449): HSPA4 PLXNB2 DPP6 TPI1 TWF2 OXR1 GABARAPL2 FABP5 ATP6V1B2 CBR1 HNRNPL PCYT2 ATP6V1D ANK2 LCP1 TPPP3 RCN2 ANXA5 ATP6V1A ACTR2 DNAJA2 OGT PDE1A EIF3A IPO7 MAP1A AKR1A1 PPP1R1B NDUFV1 CADM1 GDI1 TUBB2A AHCY BCAN MYH9 SORBS1 DLGAP2 PRKCSH BASP1 GRIA2 UCHL1 PTPN23 ATP5F1A SCG2 PACSIN1 DSP CUTA EEF1G YWHAG SKIC3 MSN SIRPA HSP90AB1 BLMH PLD3 PTPRZ1 PITPNC1 SPTB ADD2 DDAH1 PDIA3 GANAB GAPDH HIBADH CAPZA1 ERMN PPP3CA FTL ADGRL1 HSPA8 SUCLG2 AP3B1 PRDX2 TAGLN2 EEF1A2 UBE2V1 TUBB4A ATP1B1 NME1 HBA2 GET3 DNM1 ENPP6 CRTAC1 ANKS1B CAMK2B LDHA GGCT UBR4 WBP2 PSMB6 ACYP2 NDRG3 ISOC2 TUBB MAPT RIDA CA2 GNAS CANX ALAD RPS7 ETF1 CPNE6 GPI ALDH5A1 P4HB CLTC JAM3 YWHAZ NPEPPS ATP5F1B ESD OLA1 PPT1 PEPD CALM1 CLIP1 OPCML ME1 YWHAH TUBA4A ANXA2 UQCRC1 TALDO1 CTSD PSME1 PDIA6 DNAJC11 TLN1 STX1B TTR HDGFL2 CRYM NTRK2 GLS2 SUCLA2 SERPINB6 LRRC47 RMDN3 PACSIN2 ENOPH1 DDB1 ATP1A2 DYNC1I2 SYT7 SH3GL1 HSPA5 ORM1 ACOT9 VIM PLXNB1 SPTBN1 ADAM23 HAGH NPTX1 ATP6V1F SERPINA1 NUDC HDHD2 SNCG PTPRS ALCAM NRXN1 GNAO1 RTN4 ECH1 PLEC PMVK NCAN SNPH NPM1 COX7A2 HNRNPC SKP1 CHGA VAMP2 SLC25A4 LMNB2 LGI3 FAH H1-2 CLIC4 NFASC LGI1 HK1 TBCA ENO1 DYNC1LI2 QDPR NDRG2 IGSF8 VGF PGAM1 OGDH A2M GDA MAP6 CYRIB OTUB1 VCL GLO1 YWHAQ TAGLN3 ANXA6 NPTXR PREP VCAN CBX3 OPA1 PTGR1 FXYD6 H2AX APOE HSPD1 GDI2 GSTP1 FGB APLP1 ADGRL3 NTM ATP1A1 PTPA LAP3 SH3BGRL CFL1 GOT1 VAPA SYNE1 MCCC1 LYPLA1 PPFIA4 ENO2 AP1B1 DYNC1H1 PRDX3 SNAP25 USP5 ATP5F1D ATP2B1 MYL6 GSTM1 L1CAM DAG1 TKT EPB41L2 MYDGF ACTN1 HBB PGD GAP43 PDE12 AP2A1 HSPA2 GSS CEP170B CORO1A ADAM11 RAB4B S100A8 SERPINA3 PPIB NSF APP FGA KHSRP DCD KIF5C IMPA1 AP2A2 PGK1 NLGN3 YWHAE SDC4 TPD52 PHB1 CLU HBA1 FABP7 DKK3 HP DHX9 AHSA1 TXNRD1 PFKM NEGR1 RCN1 MADD PFN1 FHL1 PGM2 STOM CYCS PCMT1 TPM3 LDHB DNM3 MBP CAMK2D HEPACAM OLFM1 RAB1A AGRN RPL12 OPTN SELENBP1 UBA1 HSPG2 ACO2 PEBP1 HBD CLSTN1 ALDOC TOLLIP SEPTIN7 RIMS3 IDH1 CNTN1 PARK7 AIMP1 LTA4H SARS2 HDAC11 GCDH NCAM1 KLC2 DNAJC5 TUBB2B DPP7 EPRS1 HPX PSMA6 STXBP1 MCCC2 HNRNPDL NUTF2 NPTN CRYZ ETFA RPS14 SCRN1 CA1 SPTAN1 RTN3 GARS1 NDRG4 FASN NHERF1 C1QC CD81 HSPH1 PGRMC1 GSR PLP1 COTL1 ARHGEF2 BIN1 UBAP2L PGLS CAT PITHD1 SYT1 TXN SERPING1 PRDX1 PDCD6IP PAK1 C3 ALDH1A1 VCP ALDH4A1 AP3D1 CAPNS1 TPT1 CADM4 HNRNPA2B1 PKM HYOU1 BSG MTPN ERP44 SYN1 ATG7 PLXNA4 PCSK1N CORO1C ATP1B2 FKBP4 YWHAB MDH1 CPE PRDX6 PSME2 S100B CCT2 DARS1 CALB2 GFAP RTN1 GGT5 PPP1R7 AKR1B1 SAR1A GNB2 CADM3 RPN2 LGALS1 TUBA8 PEDS1 HNRNPH2 CASKIN1 ITGA7 TOMM22 TPD52L2 CAPZB CFL2 PPP3R1 APOD SOD1 CACYBP APMAP PAFAH1B2 LAMC1 TUBA1A UBA6 ANXA1 ALDOA LAMP2 SEZ6L2 PDXK FGG CKB ADD1 PLXNC1 NEFH DBN1 UBE2L3 AK1 NAXE ABAT LHPP PGM1 GPC1 PDIA4 PLS3 CD59 SLC9A7 RHOA TOM1
